Source: Rummagene, which extracts columns of genes from supplementary tables. Genes are given as human symbols even where the study used another organism, and not in the table's order.

Genes (7): CD163, CD4, CD86, CD8A, FOXP3, ITGAM, PTPRC
Column: 41419_2025_7771_MOESM1_ESM.docx-4-Indicator; 41419_2025_7771_MOESM6_ESM.docx-0-Indicator

Paper: PMC12174314
